Paper: PMC2212587
Gene lists read by software from the paper's tables and supplementary files (Rummagene). Names were converted to human gene symbols, whatever the organism studied; row order is not kept.

Column: ar2299.nxml--Gene
Caption: for association with RA, 67 SNPs evenly dispersed in the five candidate genes (Table **1**)  Gene positionsNCF2NCF4CYBBCYBARAC2
Genes (5): RAC2 CYBB NCF2 CYBA NCF4
